Gene lists read by software from the paper's tables and supplementary files (Rummagene). Names were converted to human gene symbols, whatever the organism studied; row order is not kept.

Genes (5): ZNRF3, CACNA1H, ARMC5, APC, SCNN1B
Column: fendo-16-1685220.nxml-Table_2-Gene

Genes (6): KCNJ5, APC, SCNN1B, PDE11A, CACNA1H, ARMC5
Column: DataSheet3.pdf-2-Gene

Paper: PMC12527831
